Paper: PMC12757047
Gene lists read by software from the paper's tables and supplementary files (Rummagene). Names were converted to human gene symbols, whatever the organism studied; row order is not kept.

Column: sciadv.adv0588_sm.pdf-3-Gene
Genes (16): CACNA1A, DDX5, EPHA3, ERC2, GPHN, KCNIP1, LRRC7, LSAMP, NLGN1, NRXN1, NTM, PLEKHG1, RBFOX3, RORA, TENM3, WWOX
